Paper: PMC12048051
Gene lists read by software from the paper's tables and supplementary files (Rummagene). Names were converted to human gene symbols, whatever the organism studied; row order is not kept.

Column: keae540_supplementary_data.docx-1-Gene
Genes (323): CCDC191, RIN3, ZFYVE28, ZNF283, NPPB, RBPJ, FZD9, ZNF699, BMERB1, CFAP61, C8orf74, SELE, POC5, EIF3B, HSPB3, TRDN, ESRRA, LIFR, MOCOS, EPHB3, RHOG, KIF17, TBC1D31, ATMIN, MTHFD1, IREB2, CYP2S1, NFKB1, ATP5MC1, ABCC5, SPTLC3, JAK2, SNAPC2, PON3, TM4SF20, ALDH8A1, DDX54, WDR36, IGHMBP2, ZNF669, BNIPL, APOA4, HCFC1R1, TAS2R38, FCN2, ERCC1, INVS, CALU, FCN3, ICAM1, ATXN7L3B, GABRE, FREM1, CCDC88B, PLEKHG6, SCUBE1, GDF3, RMI2, KCNJ6, NEDD4, OAZ1, SMG7, NDUFB4, C1QA, BATF, IL6R, LYSMD2, ATF3, COL8A1, FKBP9, RTP5, CCDC38, TSC1, TMEM161B, ADA, CLDN18, ECHDC3, USP9X, TCFL5, SPACA6, SPATA46, POLR2E, DIP2B, CDCA7, HACE1, CCDC78, PLEKHA5, NID1, IGFBPL1, CAMK1G, PET117, C1QB, CALHM3, RNASE10, ADAMTS2, MSRB1, B4GALT5, C3, AFTPH, NOL9, CEBPA, TAS2R41, VSTM5, PSMC6, STARD7, CDKN2D, GRWD1, ANKRD49, KLLN, TBX3, ARL14EP, CCNDBP1, SPMAP2, GARIN3, HIF1A, STAT3, CERKL, TRHR, KRTAP17-1, TCF25, TMEM123, RAD23B, PDCL2, PRICKLE1, IL6, ZBTB45, CHD4, COPE, LMO7, GGA2, PNMA8B, NAA40, COQ10B, AVPR1A, CPXM1, R3HCC1L, TBP, CDHR5, PDE2A, BLTP1, UBQLN3, MEX3C, MTRFR, CAMSAP1, KIF15, FXYD2, MTHFD1L, IFNB1, CLMB, CCDC85C, TRPM2, POP1, ZBTB25, NFIB, TEX36, MDM2, FOXJ3, NAPG, DNAJC12, SRA1, NDUFS6, RILPL1, C12orf42, SLC24A4, SRFBP1, IQSEC1, PRCD, NFKBIB, MFSD2A, TNF, PLPPR4, EIF1AD, COPRS, NEK1, FRMPD2, SMARCD3, C1orf53, LKAAEAR1, LRP11, SERPINA6, ELK4, SYT5, RIMKLB, BPNT1, EPHA1, SLFN12L, CCDC144A, ZSCAN18, CHTF18, PTPRS, METTL6, APPL2, PID1, LTBP1, SLC18A3, PGBDF, TPST1, ANO2, FAM120A, FBXW4, ZNF195, RNF166, AMOTL1, TACR1, CLPP, FAM114A1, IL23A, CD80, ADK, TENM2, ANOS1, ODAM, ABCB8, IL18, FBXW8, PSME3IP1, MAZ, CPLANE2, A1BG, VEGFB, IL27RA, EDDM3B, BEND5, VARS1, ADGRF5, BCAR3, IL12A, CFAP418, NCAPH2, CNTFR, INPP5J, BHMT2, NCKAP5, MINDY2, KLB, LYST, PATZ1, ADCY9, TLX2, KCNQ2, BIN2, ATL3, CCDC81, FSHR, VEGFA, HOOK2, ZFHX3, NSD1, ANKLE1, BKGD, TEX15, HFE, ALDH1A2, CLIP1, MSL3, IL12B, KDM3B, PRPF19, AFDN, OOSP2, NCOA2, LMNTD1, KIF7, TJP3, SLC4A9, MRPS5, LMOD3, SLC4A1AP, WDR31, SKIC3, SOX15, PRMT8, ZMIZ2, EMC10, MICAL2, MLKL, STK38, OR2Z1, EMILIN2, MTPAP, DRC1, PPP4R3A, FES, LCN15, MUC7, ELMOD1, AGPAT3, HSBP1, TGFBR3L, HIF3A, RPL29, SEPTIN11, CDC42EP1, IFNG, TCF15, KIAA0232, LMOD2, IGF2BP2, CHRM1, PCDHB13, GNL3, SLC8A2, DMGDH, CRACD, SERPINA1, UBE2O, LRTM3, ESCO2, HDGFL2, TGFB1, CTTN, KCNK4, AGTPBP1, MRPL43, IGF1R, PROC, RAB3C, NEURL1B, TNFRSF19, NPAS1, CLDN2, PCBP1, TAMM41

Column: keae540_supplementary_data.docx-2-Gene_name
Genes (109): GARIN3, CDC42EP1, ENTPD1, SELE, CPLANE2, ALDH8A1, MUC7, MICAL2, TGFBR3L, C5, BMERB1, OAZ1, CD36, GDF3, ICAM2, CLMB, SELP, TAMM41, ODAM, FOXJ3, VARS1, IL33R, ITGB2, ATP5MC1, KITLG, ATXN7L3B, LAMP2, UBE2O, CXCL9, IL27RA, ALDH1A2, PDE2A, METTL6, IL2RA, KCNQ2, CXCL10, CXCL8, LYSMD2, KRAS, SPP1, NAPG, TIMP1, LRP11, SIM2, CXCL11, CCL2, PLAUR, ZMIZ2, EDNRA, TMEM123, CD80, ANKLE1, SYT5, APOA4, PECAM1, CAMK1G, UBQLN3, IL6, HIF1A, PTX3, IL1B, NLRP3, KIF15, FCN3, C3, ADAMTS18, SERPINA6, ARL14EP, FXYD2, ZFYVE28, IL23A, FBXW4, TLX2, EDDM3B, HOOK2, DDX54, IGFBPL1, KIF5C, KLB, CLDN18, IGF2BP2, IFNG, RBPJ, ICAM1, MOCOS, TBX3, PLPPR4, ITGB1, RMI2, VCAM1, ATL3, ATF3, MTOR, IL1RN, KCNK4, KIF1B, C3AR1, RAB7A, PGBDF, LMNTD1, THBD, MRPS5, HFE, CCL18, WDR31, POC5, NID1, FLT3LG, FCN2
